Source: Rummagene, which extracts columns of genes from supplementary tables. Genes are given as human symbols even where the study used another organism, and not in the table's order.

Genes (26): ACHE, ADAR, AXL, CD44, CLEC11A, EIF2AK2, ETV6, FLT3LG, FST, HOXA5, IFNG, IL11, IL3, IL6, IL6R, IL6ST, IL7, KITLG, LFNG, MCL1, MERTK, PECAM1, PML, RARA, THPO, TNF
Column: pone.0049769.s003.xls-Sheet1-Unnamed_12; pone.0049769.s003.xls-Sheet1-Unnamed_18; pone.0049769.s003.xls-Sheet1-Unnamed_19

Genes (23): BTK, CSF1, CSF3, DOK1, DOK2, EIF2AK1, IKBKB, IL10, IL4, KITLG, MAP2K7, MECOM, MYC, PIK3R1, PTPN11, RAC2, RB1, RPS19, RPS6, STAT3, TP53, TRAF3, VASP
Column: pone.0049769.s003.xls-Sheet1-Unnamed_13

Genes (815): ABCB1, ABI1, ABL1, ACHE, ADAM17, ADAMTS7, ADAR, ADD1, ADD2, ADD3, ADIPOQ, AFAP1L1, AFF1, AGO2, AHSP, AIRE, AKT1, AKT2, ALOX15, ANGPT1, APAF1, APEX2, APOE, ARHGDIA, ARHGDIB, ARID3A, ARID4A, ARID4B, ARID5B, ASXL1, ATF4, ATG7, ATM, ATP8A2, AURKB, AXIN1, AXL, B2M, BAIAP2, BAK1, BAX, BBC3, BCAR1, BCHE, BCL10, BCL11A, BCL11B, BCL2, BCL2L1, BCL2L11, BCR, BDNF, BHLHE40, BIK, BIRC5, BLK, BLM, BLNK, BMAL1, BMF, BMI1, BMP2, BMP3, BMP4, BMP7, BNIP3L, BRCA1, BRCA2, BSG, BTG1, BTG2, BTK, CALCA, CALCB, CAPNS1, CARM1, CASP3, CASP8, CASP9, CBFA2T3, CBFB, CBL, CCL13, CCL19, CCL2, CCL20, CCL21, CCL22, CCL23, CCL24, CCL25, CCL3, CCL4, CCL5, CCNB2, CCND1, CCND2, CCND3, CCNE1, CCNE2, CCR1, CCR2, CCR3, CCR4, CCR6, CCR7, CCR9, CD163, CD180, CD2, CD22, CD244, CD247, CD28, CD34, CD36, CD38, CD3D, CD3E, CD3G, CD4, CD40, CD40LG, CD44, CD47, CD58, CD59, CD5L, CD69, CD7, CD72, CD74, CD79A, CD79B, CD80, CD83, CD86, CD8A, CD8B, CD9, CDA, CDH17, CDK13, CDK2, CDK4, CDK6, CDKN1A, CDKN1B, CDKN1C, CDKN2A, CDKN2B, CDX4, CEBPA, CEBPB, CHEK2, CHRD, CIITA, CLEC11A, CMKLR1, COL10A1, CORO1A, CREB1, CREBBP, CRIP3, CRLF2, CSF1, CSF1R, CSF2, CSF2RB, CSF3, CSF3R, CTBP1, CTCF, CTF1, CTLA4, CTNNB1, CTSD, CTSE, CUL4A, CUX1, CXCL10, CXCL11, CXCL12, CXCL13, CXCL3, CXCL8, CXCL9, CXCR3, CXCR4, CYLD, DCK, DCLRE1C, DDIT3, DFFB, DHH, DIAPH1, DIDO1, DKC1, DKK1, DLK1, DLL1, DLL4, DMTF1, DMTN, DNAJA3, DOK1, DOK2, DRD3, DTX1, DYRK3, E2F1, E2F2, E2F4, E2F6, E4F1, EBF1, EDN1, EFNB1, EGF, EGFR, EGR1, EGR2, EGR3, EIF2AK2, ELF4, ELK4, ELN, ENG, EP300, EPAS1, EPB42, EPHA4, EPO, EPOR, ERG, ESR1, ESR2, ETS1, ETS2, ETV2, ETV6, EWSR1, EXTL1, F11, F2, F2R, F5, FADD, FANCA, FANCC, FAS, FASLG, FCER1G, FCGR2B, FES, FGF2, FGF4, FGF8, FGFR2, FHL2, FLI1, FLNA, FLT3, FLT3LG, FLVCR1, FOS, FOSB, FOSL1, FOXN1, FOXO3, FOXO4, FOXP3, FSHR, FST, FUT7, FYB1, FYN, FZD9, FZR1, GAB2, GABPA, GAD2, GADD45A, GADD45B, GAST, GATA1, GATA2, GATA3, GDF15, GDF2, GDF6, GFI1, GFI1B, GJA1, GMNN, GNA15, GNAI2, GNRH1, GP1BA, GRAP2, GSK3B, H4C1, HAX1, HBB, HBD, HBZ, HELLS, HES1, HGF, HHEX, HIF1A, HIPK2, HIVEP2, HIVEP3, HLA-DQB1, HLF, HMGA1, HMGB1, HMGB2, HMGB3, HOXA10, HOXA3, HOXA5, HOXA9, HOXB3, HOXB4, HOXB7, HOXD4, HRAS, HSD3B1, HTR2B, HTT, HYAL2, ICAM1, ICAM2, ICOSLG, ID1, ID2, ID3, IFNA16, IFNA2, IFNAR1, IFNAR2, IFNG, IFNGR1, IGF1, IGF2, IGFBP1, IGFBP3, IHH, IKBKG, IKZF1, IKZF3, IL10, IL11, IL12B, IL13, IL13RA2, IL15, IL15RA, IL17A, IL1A, IL1B, IL2, IL27, IL2RA, IL2RB, IL2RG, IL3, IL32, IL33, IL3RA, IL4, IL4R, IL5, IL6, IL6R, IL6ST, IL7, IL7R, IL9, INHBA, INPP4A, INPP5D, IRF1, IRF4, IRF8, ITGA1, ITGA2, ITGA2B, ITGA3, ITGA4, ITGA5, ITGA6, ITGAL, ITGB1, ITGB2, ITGB3, ITK, ITPKB, JAG1, JAG2, JAK1, JAK2, JAK3, JAM3, JARID2, JUNB, KAT6A, KCNJ2, KDM1A, KDR, KIFAP3, KIT, KITLG, KLF13, KLF2, KLF4, KMT2A, KMT2E, L3MBTL1, L3MBTL3, LAG3, LAMA2, LAMA3, LAMA4, LAT, LAT2, LAX1, LCAT, LCK, LCN2, LCP1, LCP2, LDB1, LEF1, LEP, LFNG, LGMN, LHX2, LIF, LIFR, LIG1, LIG4, LMO2, LONP1, LOX, LPIN1, LRRC17, LTA, LYL1, LYN, MAD1L1, MAD2L1, MAEA, MAF, MAFG, MAML1, MAN2A1, MAP2K4, MAP3K7, MAP3K8, MAP4K1, MAPK1, MAPK14, MAPK3, MATK, MAX, MBTD1, MCL1, MDM2, MECOM, MED1, MEF2C, MEIS1, MEN1, MERTK, MESP1, MGAT2, MIF, MKNK1, MKNK2, MLF1, MLLT1, MLLT10, MLLT3, MMP14, MMP9, MPL, MS4A1, MSX2, MTHFR, MXD1, MYB, MYBL2, MYC, MYCN, MYCT1, MYD88, MYH11, MZF1, N4BP2L2, NBN, NCOA6, NFATC1, NFATC3, NFE2, NFE2L2, NFIL3, NFKB1, NFKB2, NFKBIA, NFKBID, NFYA, NGF, NME1, NOD2, NOG, NOS2, NOS3, NOTCH1, NOTCH3, NOTCH4, NPPA, NPY, NPY1R, NQO1, NR1H2, NR3C1, NR4A1, NR5A1, NRG1, NUMB, NUP98, OLR1, OPRM1, OSM, PAG1, PALLD, PARL, PATZ1, PAX1, PAX5, PBX1, PCGF2, PDCD1, PDGFB, PDGFRA, PDGFRB, PDPK1, PECAM1, PENK, PF4, PFKM, PGF, PHC1, PICALM, PIK3AP1, PIK3CD, PIK3CG, PIK3R1, PIM1, PIM2, PIM3, PIWIL2, PLCG1, PLCG2, PLSCR1, PML, PNP, POU2F1, PPARG, PPBP, PPM1D, PPP3CB, PRDM1, PRDX1, PRDX2, PRKAA1, PRKAG1, PRKCA, PRKCD, PRKCE, PRKD1, PRKDC, PRKG1, PRL, PROC, PROK1, PROK2, PROS1, PROX1, PRTN3, PSME3, PTCRA, PTEN, PTGS2, PTH, PTHLH, PTK2B, PTPN1, PTPN11, PTPN2, PTPN6, PTPRC, PTPRO, PURA, RAC1, RAC2, RAC3, RAF1, RAG1, RAG2, RAP1GAP, RAPGEF2, RARA, RARRES2, RASGRP1, RASSF5, RB1, RBL1, RBL2, RBM15, RCOR1, REL, RELA, RFX5, RGL4, RGS1, RHOA, RHOH, RIPK1, RNF112, ROR2, RORC, RPL22, RPS19, RPS6, RPS6KA1, RPS6KA5, RUNX1, RUNX1T1, RUNX2, RUNX3, RXRA, S1PR1, SAC3D1, SASH3, SATB1, SCARB1, SCGB1D4, SCIN, SELE, SELL, SELP, SELPLG, SEMA3A, SENP1, SERPINA1, SH2B3, SH2D1A, SH3BP2, SHC1, SHH, SIN3B, SIPA1, SIRPA, SIRT6, SIT1, SLC20A1, SLC37A4, SLC46A1, SLC4A1, SLFN12, SLFN12L, SMAD3, SMAD5, SMAD7, SMARCA4, SMARCA5, SMARCB1, SMO, SNAI2, SOCS1, SOCS3, SOD1, SOX18, SOX4, SP1, SP3, SP7, SPI1, SPIB, SPP1, SPRED2, SRF, SSBP2, SST, ST14, ST6GAL1, STAM, STAM2, STAP2, STAT1, STAT3, STAT4, STAT5A, STAT5B, STAT6, STEAP3, STK11, STK17B, STK4, SYK, TAC1, TAC4, TACC3, TAL1, TAP1, TBATA, TCF12, TCF3, TCF4, TCF7, TEC, TEK, TESC, TET2, TFRC, TG, TGFB1, THBS1, THBS2, THEMIS, THPO, THRA, TIMP1, TIMP2, TIMP3, TLR9, TLX1, TMPO, TNF, TNFAIP3, TNFRSF10B, TNFRSF11A, TNFRSF11B, TNFRSF12A, TNFRSF13B, TNFRSF13C, TNFRSF1A, TNFRSF1B, TNFRSF8, TNFRSF9, TNFSF10, TNFSF11, TNFSF12, TNFSF13B, TOX, TP53, TP53BP1, TP53INP1, TPP2, TPPP2, TRA, TRAF2, TRAF3, TRAF3IP2, TRAT1, TRB, TRG, TSC22D3, TSLP, TSPAN33, TWSG1, TXK, TYK2, TYROBP, UBE2I, UBE2N, ULK1, VASP, VAV1, VAV2, VAV3, VCAM1, VDR, VEGFA, VPREB1, WAS, WASF2, WASL, WDTC1, WIPF1, WNT1, WNT3A, WNT4, WT1, XIAP, XRCC4, XRCC5, XRCC6, YY1, ZAP70, ZBTB16, ZBTB17, ZBTB7A, ZBTB7B, ZEB1, ZFPM1, ZFPM2, ZFX, ZMYM2, ZNF10, ZNF385A
Column: pone.0049769.s003.xls-Sheet1-Unnamed_14

Genes (827): ABCB1, ABI1, ABL1, ACHE, ADAM17, ADAMTS7, ADAR, ADD1, ADD2, ADD3, ADIPOQ, AFAP1L1, AFF1, AGER, AGO2, AHSP, AKT1, AKT2, ALOX15, ANGPT1, APAF1, APEX2, APOE, ARHGAP1, ARHGDIA, ARHGDIB, ARID3A, ARID4A, ARID4B, ARID5B, ASXL1, ATF2, ATF4, ATF7, ATG7, ATM, ATP8A2, AURKB, AXIN1, AXL, B2M, B4GALT1, BAIAP2, BAK1, BAX, BBC3, BCAR1, BCHE, BCL10, BCL11A, BCL11B, BCL2, BCL2L1, BCL2L11, BCR, BDNF, BHLHE40, BIK, BIRC5, BLK, BLM, BLNK, BMAL1, BMF, BMI1, BMP2, BMP3, BMP4, BMP7, BNIP3L, BRCA1, BRCA2, BSG, BTG1, BTG2, BTK, CALCA, CALCB, CAPNS1, CARD11, CARM1, CASP3, CASP8, CBFA2T3, CBFB, CBL, CCL19, CCL2, CCL20, CCL21, CCL22, CCL23, CCL24, CCL25, CCL3, CCL4, CCNB2, CCND1, CCND2, CCND3, CCR1, CCR2, CCR3, CCR4, CCR6, CCR7, CCR9, CD163, CD180, CD2, CD22, CD244, CD247, CD28, CD34, CD36, CD3D, CD3E, CD3G, CD4, CD40, CD40LG, CD44, CD47, CD5, CD58, CD59, CD5L, CD69, CD7, CD72, CD74, CD79A, CD79B, CD80, CD83, CD86, CD8A, CD8B, CD9, CDA, CDH17, CDK13, CDK2, CDK4, CDK6, CDKN1A, CDKN1B, CDKN1C, CDKN2A, CDKN2B, CDX4, CEBPA, CEBPB, CEBPE, CHRD, CIITA, CLEC11A, CMKLR1, COL10A1, CORO1A, CREB1, CREBBP, CRIP3, CRLF2, CSF1, CSF1R, CSF2, CSF2RB, CSF3, CSF3R, CSNK2A1, CTBP1, CTCF, CTF1, CTLA4, CTNNB1, CTSD, CTSE, CUL4A, CUX1, CXCL10, CXCL12, CXCL13, CXCL3, CXCL8, CXCL9, CXCR3, CXCR4, CYLD, DCK, DCLRE1C, DDIT3, DFFB, DHH, DIAPH1, DIDO1, DKC1, DKK1, DLK1, DLL1, DLL4, DMTF1, DMTN, DNAJA3, DOK1, DOK2, DRD3, DTX1, DYRK3, E2F1, E2F2, E2F4, E2F6, E4F1, EBF1, EDN1, EFNB1, EGF, EGFR, EGR1, EGR2, EGR3, EIF2AK2, ELF4, ELK4, ELN, ENG, EP300, EP400, EPAS1, EPB41, EPB42, EPHA4, EPO, EPOR, ERG, ERN1, ESR1, ESR2, ETS1, ETS2, ETV2, ETV6, EWSR1, EXTL1, F11, F2, F2R, F5, FADD, FANCA, FANCC, FAS, FASLG, FCER1G, FCGR2B, FES, FGF2, FGF4, FGF8, FGFR2, FHL2, FLI1, FLNA, FLT3, FLT3LG, FLVCR1, FOS, FOSB, FOSL1, FOXN1, FOXO3, FOXO4, FOXP3, FSHR, FST, FUT7, FYB1, FYN, FZD9, FZR1, GABPA, GAD2, GADD45A, GAST, GATA1, GATA2, GATA3, GDF15, GDF2, GDF6, GFI1, GFI1B, GFUS, GJA1, GMNN, GNA15, GNAI2, GNRH1, GP1BA, GRAP2, GSK3B, H4C1, HAX1, HBB, HBD, HBZ, HELLS, HES1, HGF, HHEX, HIF1A, HIP1, HIPK2, HIVEP2, HIVEP3, HLA-DQB1, HMGA1, HMGB2, HMGB3, HOXA10, HOXA3, HOXA5, HOXA9, HOXB3, HOXB4, HOXB7, HOXD4, HRAS, HSD3B1, HTR2B, HTT, HYAL2, ICAM1, ICAM2, ICOSLG, ID1, ID2, ID3, IFNA16, IFNA2, IFNAR1, IFNAR2, IFNB1, IFNG, IFNGR1, IGF1, IGF2, IGFBP1, IGFBP3, IHH, IKBKG, IKZF1, IKZF3, IL10, IL11, IL12B, IL13, IL13RA2, IL15, IL15RA, IL17A, IL1A, IL1B, IL2, IL27, IL2RA, IL2RB, IL2RG, IL3, IL31RA, IL32, IL33, IL4, IL4R, IL5, IL6, IL6R, IL6ST, IL7, IL7R, IL9, INHBA, INPP4A, INPP5D, IRF1, IRF4, IRF8, ITGA1, ITGA2, ITGA2B, ITGA4, ITGAL, ITGB1, ITGB2, ITGB3, ITK, ITPKB, JAG1, JAG2, JAK1, JAK2, JAK3, JAM3, JARID2, JUNB, KAT6A, KCNA3, KCNJ2, KCNN4, KDM1A, KDM5A, KDR, KIFAP3, KIT, KITLG, KLF1, KLF13, KLF2, KLF4, KMT2A, KMT2E, L3MBTL1, L3MBTL3, LAG3, LAIR1, LAMA2, LAMA3, LAMA4, LAT, LAT2, LAX1, LCAT, LCK, LCN2, LCP2, LDB1, LEF1, LEP, LFNG, LGMN, LHX2, LIF, LIFR, LIG1, LIG4, LMO2, LONP1, LOX, LPIN1, LRRC17, LTA, LYL1, LYN, MAD1L1, MAD2L1, MAEA, MAF, MAFG, MALT1, MAML1, MAN2A1, MAP2K4, MAP3K7, MAP3K8, MAP4K1, MAPK1, MAPK14, MAPK3, MATK, MAX, MBTD1, MCL1, MDM2, MECOM, MED1, MEF2C, MEIS1, MEN1, MERTK, MESP1, MGAT2, MIB1, MIF, MLF1, MLLT1, MLLT10, MLLT3, MMP9, MPL, MS4A1, MSR1, MSX2, MTHFR, MXD1, MYB, MYC, MYCN, MYCT1, MYD88, MYH11, MZF1, N4BP2L2, NBN, NCOA6, NFATC1, NFATC3, NFE2, NFE2L2, NFIL3, NFKB1, NFKB2, NFKBIA, NFKBID, NFYA, NGF, NME1, NOD2, NOG, NOS2, NOS3, NOTCH1, NOTCH3, NOTCH4, NPPA, NPY, NPY1R, NQO1, NR1H2, NR3C1, NR4A1, NR5A1, NRG1, NUMB, NUP98, OLR1, OPRM1, ORAI1, ORAI2, ORAI3, OSM, P2RX7, PAG1, PALLD, PARL, PATZ1, PAX1, PAX5, PBX1, PCGF2, PDCD1, PDGFB, PDGFRA, PDGFRB, PDPK1, PECAM1, PENK, PF4, PFKM, PGF, PHC1, PICALM, PIK3AP1, PIK3CD, PIK3CG, PIK3R1, PIM1, PIM2, PIM3, PIWIL2, PLCG1, PLCG2, PLSCR1, PML, PNP, POU2AF1, POU2F1, PPARG, PPM1D, PPP3CB, PRDM1, PRDX1, PRDX2, PRKAA1, PRKAG1, PRKCA, PRKCD, PRKCE, PRKD1, PRKDC, PRKG1, PRL, PROC, PROK1, PROK2, PROS1, PROX1, PRTN3, PSME3, PTCRA, PTEN, PTGS2, PTH, PTK2B, PTPN1, PTPN11, PTPN2, PTPN22, PTPN6, PTPRC, PTPRJ, PTPRO, PURA, RAC1, RAC2, RAC3, RAF1, RAG1, RAG2, RAP1GAP, RAPGEF2, RARA, RARRES2, RASGRP1, RASSF5, RB1, RBL1, RBL2, RBM15, RCOR1, REL, RELA, RELB, RFX5, RGL4, RGS1, RHOA, RHOH, RIPK1, RNF112, ROR2, RORC, RPL22, RPS19, RPS6, RPS6KA1, RPS6KA5, RUNX1, RUNX1T1, RUNX2, RUNX3, RXRA, S1PR1, SAC3D1, SASH3, SATB1, SCARB1, SCGB1D4, SCIN, SELE, SELL, SELP, SELPLG, SENP1, SERPINA1, SH2B3, SH2D1A, SH3BP2, SHC1, SHH, SIN3B, SIPA1, SIRPA, SIRT6, SIT1, SLA, SLC20A1, SLC37A4, SLC46A1, SLC4A1, SLC4A4, SLC7A1, SLFN12, SLFN12L, SMAD3, SMAD5, SMAD7, SMARCA4, SMARCA5, SMARCB1, SMO, SNAI2, SOCS1, SOCS3, SOD1, SOX18, SOX4, SP1, SP3, SP7, SPI1, SPIB, SPP1, SPRED2, SRC, SRF, SSBP2, SST, ST14, ST6GAL1, STAM, STAM2, STAP2, STAT1, STAT3, STAT4, STAT5A, STAT5B, STAT6, STEAP3, STK11, STK17B, STK4, SYK, TAC1, TAC4, TACC3, TAL1, TAP1, TBATA, TCEA1, TCF12, TCF3, TCF4, TCF7, TEC, TEK, TESC, TET2, TFRC, TG, TGFB1, THBS1, THBS2, THEMIS, THPO, THRA, TIMD4, TIMP1, TIMP3, TLR9, TLX1, TMPO, TNF, TNFAIP3, TNFRSF10B, TNFRSF11A, TNFRSF11B, TNFRSF12A, TNFRSF13B, TNFRSF13C, TNFRSF1A, TNFRSF1B, TNFRSF8, TNFRSF9, TNFSF10, TNFSF11, TNFSF12, TNFSF13B, TOX, TP53, TP53BP1, TP53INP1, TPP2, TPPP2, TRA, TRAF2, TRAF3, TRAT1, TRB, TRG, TSC22D3, TSLP, TSPAN33, TWSG1, TXK, TYK2, TYROBP, UBE2I, UBE2N, ULK1, VASP, VAV1, VAV2, VAV3, VCAM1, VDR, VEGFA, VPREB1, WAS, WASF2, WASL, WDTC1, WIPF1, WNT1, WNT3A, WNT4, WT1, XIAP, XRCC4, XRCC5, XRCC6, YY1, ZAP70, ZBTB16, ZBTB17, ZBTB7A, ZBTB7B, ZC3H12A, ZEB1, ZFPM1, ZFPM2, ZFX, ZMYM2, ZNF10, ZNF385A
Column: pone.0049769.s003.xls-Sheet1-Unnamed_15

Genes (20): BCAR1, CCR1, CSF2, CXCL12, EDN1, FHL2, HGF, HIF1A, IFNG, IGFBP3, JAK2, MIF, MMP9, NRG1, OLR1, PDGFRA, PDGFRB, PGF, TNF, VEGFA
Column: pone.0049769.s003.xls-Sheet1-Unnamed_16

Genes (26): AGER, ATP8A2, BCAR1, CCR1, CSF2, CXCL12, EDN1, FHL2, HGF, HIF1A, IFNG, IGFBP3, IRF8, JAK2, MIF, MMP9, MSR1, NRG1, OLR1, P2RX7, PDGFRA, PDGFRB, PGF, SRC, TNF, VEGFA
Column: pone.0049769.s003.xls-Sheet1-Unnamed_17

Genes (74): ACHE, ADAR, AXL, BCR, BTK, CCL20, CD2, CD44, CD5, CD58, CLEC11A, CSF1, CSF2, CXCL10, CXCL12, CXCL9, CXCR3, DLL1, E2F1, EIF2AK2, ELN, ETV6, FLT3LG, FN1, FST, HOXA5, ICAM1, IFNB1, IFNG, IL11, IL13, IL15, IL3, IL4, IL6, IL6R, IL6ST, IL7, IL7R, ITGA1, ITGA2, ITGAL, ITGB1, ITGB2, ITK, KITLG, L3MBTL3, LAIR1, LFNG, LYN, MAEA, MAPK3, MCL1, MERTK, MIB1, MYB, MYC, OLR1, PECAM1, PIM1, PIM2, PML, RAC2, RARA, RGS1, RHOA, SIRPA, SLC46A1, STAT1, TGFB1, THPO, TNF, TNFSF11, ZAP70
Column: pone.0049769.s003.xls-Sheet1-Unnamed_20

Genes (460): ABCB1, ABL1, ADD1, ADD2, ADD3, AFF1, AHSP, APEX2, APOE, ARHGDIA, ARHGDIB, ARID3A, ARID4A, ARID4B, ARID5B, ASXL1, ATF4, ATG7, ATM, B2M, BAK1, BAX, BBC3, BCL10, BCL11A, BCL11B, BCL2, BCL2L1, BCL2L11, BCR, BHLHE40, BIK, BIRC5, BLK, BLM, BLNK, BMAL1, BMF, BMI1, BNIP3L, BRCA2, BTK, CALCA, CAPNS1, CARM1, CASP3, CASP8, CBFA2T3, CBFB, CBL, CCNB2, CCND1, CCND2, CCND3, CCR2, CCR6, CCR7, CCR9, CD180, CD22, CD244, CD247, CD28, CD34, CD36, CD3E, CD3G, CD4, CD40LG, CD47, CD59, CD5L, CD69, CD7, CD72, CD79A, CD79B, CD80, CD86, CD8A, CD8B, CD9, CDH17, CDK4, CDK6, CDKN1A, CDKN1B, CDKN2A, CEBPA, CIITA, CLEC11A, COL10A1, CORO1A, CREB1, CREBBP, CRIP3, CRLF2, CSF1, CSF2, CSF3, CSF3R, CTLA4, CTSD, CTSE, CUL4A, CUX1, CXCL12, CXCL8, CXCR4, CYLD, DCK, DCLRE1C, DFFB, DIAPH1, DIDO1, DKC1, DLK1, DLL4, DMTF1, DMTN, DNAJA3, DOK1, DOK2, DYRK3, E2F1, E2F4, E2F6, EBF1, EFNB1, EGR3, EIF2AK2, ELF4, ELK4, EP300, EPB42, EPHA4, EPO, EPOR, ESR1, ESR2, ETS1, ETV2, F11, FADD, FANCA, FANCC, FAS, FCER1G, FES, FGF4, FLI1, FLNA, FLT3, FLT3LG, FLVCR1, FOS, FOSB, FOXN1, FOXO3, FOXP3, FSHR, FUT7, FYB1, FYN, FZD9, FZR1, GAD2, GADD45A, GAST, GATA1, GFI1, GJA1, GNAI2, GRAP2, HAX1, HBB, HBD, HBZ, HELLS, HIVEP2, HIVEP3, HLA-DQB1, HOXA3, HOXA5, HOXA9, HOXB3, HOXB4, HOXB7, HRAS, HYAL2, ICOSLG, ID1, IFNG, IGF1, IGFBP1, IKZF1, IKZF3, IL12B, IL13RA2, IL15RA, IL1A, IL1B, IL2, IL2RB, IL2RG, IL3, IL4, IL5, IL6, IL6ST, IL7, IL7R, INHBA, INPP5D, IRF1, IRF4, IRF8, ITGA1, ITGA2B, ITGB2, ITGB3, ITK, ITPKB, JAK1, JAK3, JARID2, KAT6A, KDR, KIFAP3, KIT, KITLG, KLF13, KLF4, KMT2A, KMT2E, LAG3, LAMA2, LAMA3, LAMA4, LAT, LCAT, LCK, LCN2, LCP2, LEP, LGMN, LHX2, LIF, LIG1, LIG4, LYL1, LYN, MAD2L1, MAF, MAML1, MAN2A1, MAP3K8, MAPK14, MAPK3, MATK, MBTD1, MCL1, MECOM, MED1, MEIS1, MGAT2, MPL, MS4A1, MXD1, MYB, MYC, MYCN, MYD88, MYH11, NBN, NCOA6, NFATC1, NFE2, NFE2L2, NFKB1, NFKB2, NFKBIA, NME1, NOD2, NOG, NOS2, NOTCH1, NOTCH3, NOTCH4, NPY, NPY1R, NQO1, NR3C1, NR4A1, OPRM1, OSM, PAG1, PARL, PATZ1, PAX1, PBX1, PCGF2, PDGFB, PECAM1, PFKM, PIK3AP1, PIK3CD, PIK3CG, PIK3R1, PIM1, PIM2, PIM3, PIWIL2, PLCG1, PLCG2, PNP, POU2F1, PPM1D, PPP3CB, PRDX1, PRDX2, PRKAA1, PRKAG1, PRKCD, PRKCE, PRKDC, PRKG1, PRL, PROC, PROS1, PRTN3, PSME3, PTCRA, PTEN, PTH, PTPN2, PTPN6, PTPRC, PURA, RAC1, RAC2, RAC3, RAG1, RAG2, RAPGEF2, RARA, RASGRP1, RASSF5, RB1, RBL2, REL, RELA, RFX5, RHOH, RIPK1, RORC, RPS19, RPS6, RUNX1, RUNX2, RUNX3, SAC3D1, SASH3, SATB1, SCARB1, SELE, SELP, SENP1, SH2B3, SH2D1A, SH3BP2, SIN3B, SIPA1, SIRPA, SIRT6, SIT1, SLC20A1, SLC4A1, SLFN12, SMAD5, SMO, SOCS1, SOD1, SOX4, SPI1, SPP1, SPRED2, SSBP2, SST, ST14, ST6GAL1, STAM, STAM2, STAT3, STAT4, STAT5A, STAT5B, STAT6, STEAP3, STK17B, STK4, TAC4, TACC3, TAL1, TAP1, TBATA, TCF12, TCF3, TCF4, TCF7, TEC, TFRC, TGFB1, THBS1, THBS2, THEMIS, THPO, TMPO, TNF, TNFRSF11B, TNFRSF13B, TNFRSF13C, TNFRSF8, TNFRSF9, TNFSF10, TNFSF12, TNFSF13B, TOX, TP53, TP53BP1, TPP2, TPPP2, TRA, TRAF2, TRAF3, TRB, TSPAN33, TWSG1, TXK, ULK1, VASP, VAV1, VAV3, VEGFA, VPREB1, WAS, WASL, WIPF1, WNT1, WNT4, XIAP, XRCC5, XRCC6, ZAP70, ZBTB16, ZBTB17, ZBTB7A, ZBTB7B, ZEB1, ZFX
Column: pone.0049769.s003.xls-Sheet1-Unnamed_21

Paper: PMC3511491 (part 2 of 2)
